Paper: PMC9718221
Gene lists read by software from the paper's tables and supplementary files (Rummagene). Names were converted to human gene symbols, whatever the organism studied; row order is not kept.

Column: mmc1.xlsx-Supplementary_Table_5-Unnamed_1
Caption: Multimedia component 1
Genes (424): AADAT, AASDH, ABAT, ABCB11, ADA, ADK, ADRA1B, ADRA1D, AGMAT, AGTR1, AIMP1, AIMP2, AKR1B1, AKT1, ALB, ALDH18A1, ALDH2, ALDH5A1, ALPI, AMD1, ANXA1, AOC3, APOA1, APOB, APP, AQP4, ARG1, ARG2, ARID4B, ASL, ASS1, ATP1A1, ATP1A2, ATP1A3, AVPR1A, AVPR1B, AXL, AZIN1, BAAT, BAMBI, BAX, BBOX1, BCAT1, BCAT2, BCKDHA, BCKDHB, BDKRB1, BDKRB2, BTD, BUD23, CA14, CA2, CA4, CA5A, CA5B, CA6, CA7, CA9, CALCB, CALM1, CAMK2B, CAPN2, CARM1, CASP3, CASP8, CASR, CAT, CBS, CCKAR, CCKBR, CCL2, CCN2, CCNA2, CCNF, CDK2, CDO1, CDON, CDS1, CDS2, CHRM1, CHRM3, CIT, CKB, CNDP1, COMT, CPA4, CPS1, CRAT, CSAD, CSN1S1, CSNK2A1, CTH, CTSB, CTSK, CUL1, CXCL8, CYC1, CYCS, CYLD, CYP2E1, CYP7A1, CYSLTR1, CYSLTR2, DAO, DAP, DARS1, DBT, DCT, DDAH1, DDC, DECR1, DHPS, DLD, DOHH, DYRK1A, EDN1, EDN2, EDN3, EDNRA, EDNRB, EEF1E1, EIF4EBP1, EIF5A, EIF5A2, ELN, EPRS1, F2, F2R, F2RL1, F2RL2, F2RL3, FAM184B, FANCA, FFAR1, FFAR2, FGD1, FLG, FN1, FOS, FPR2, FRAS1, FXYD1, GAA, GAD1, GAD2, GAMT, GAS6, GAST, GATM, GCA, GCAT, GCDH, GCG, GCGR, GGT1, GGT5, GGT6, GGT7, GLRA1, GLRA2, GLRA3, GLRB, GLS2, GLTP, GLUD1, GLUD2, GLUL, GLYAT, GLYATL1, GNA14, GNA15, GNRH1, GNRH2, GNRHR, GOT1, GOT2, GPI, GPLD1, GPR132, GPR17, GPR4, GPR65, GPRC6A, GRIK1, GRIN2B, GRP, GRPR, GTPBP1, GYPE, HACL2, HAL, HARS2, HBA2, HBB, HCRT, HDC, HEMK1, HGD, HNMT, HOGA1, HOXD13, HPD, HRH2, HRH3, HRH4, HTR2B, HTR2C, IARS1, IFNG, IGHMBP2, IK, IL1B, IL2, IL4I1, IL6, ITGAM, KARS1, KISS1, KISS1R, KITLG, KLB, KLRB1, KNG1, KRIT1, LAP3, LARS1, LARS2, LAT, LAT2, LCAT, LCMT1, LCMT2, LNPEP, LPAR1, LPAR2, LPAR3, LPAR6, LPCAT3, LRRC8A, LTB4R, LXN, MAGI1, MAPT, MBP, MDH2, METTL2B, METTL6, MLN, MLNR, MLXIPL, MMP1, MOK, MPO, MRPL17, MTAP, MTOR, NAGS, NANOS2, NAPEPLD, NKX2-1, NLRP1, NMBR, NOS1, NOS2, NOS3, NPFF, NPFFR1, NPFFR2, NPS, NPSR1, NTS, NTSR1, NTSR2, OAT, OAZ1, ODC1, OPA3, OPN4, OTC, OXA1L, OXT, OXTR, P2RY1, P2RY10, P2RY2, P2RY6, PA2G4, PADI1, PADI2, PADI3, PADI4, PAK2, PAOX, PC, PCBD1, PCBD2, PCCB, PCSK7, PCTP, PLA2G1B, PLAT, PLD1, PLD2, PLG, PMF1, PNPO, PPARA, PPIA, PPL, PPOX, PRL, PRODH, PROK1, PROK2, PROKR2, PTAFR, PTGER1, PTGFR, PYCR1, QDPR, QRFP, RARS1, REM1, REXO2, RNASEH2A, RNPEP, SAT1, SAT2, SCCPDH, SDS, SETD2, SFTPA2, SFTPC, SFTPD, SGCB, SHMT1, SHMT2, SIAE, SKP1, SLC15A1, SLC15A3, SLC15A4, SLC16A10, SLC16A2, SLC1A3, SLC1A4, SLC22A1, SLC22A16, SLC22A4, SLC22A5, SLC25A13, SLC25A15, SLC25A2, SLC27A5, SLC38A2, SLC38A4, SLC38A5, SLC3A1, SLC43A1, SLC43A2, SLC5A3, SLC6A12, SLC6A14, SLC6A15, SLC6A18, SLC6A19, SLC6A6, SLC7A1, SLC7A10, SLC7A2, SLC7A3, SLC7A4, SLC7A5, SLC7A6, SLC7A8, SLC7A9, SLIT1, SMC3, SMO, SMOX, SMS, SRM, SRR, SUOX, SYMPK, TAC1, TACR1, TACR2, TACR3, TARS1, TARS2, TARS3, TAT, TBXA2R, TCHH, TGM1, TH, THNSL1, TMEM35B, TP53, TPO, TRH, TRHR, TRMT11, TRPV1, TSHB, TSTD1, TYR, UQCRB, UQCRFS1, UROC1, UROD, UTS2, UTS2B, UTS2R, VDR, XCR1, YARS1, YARS2, YBX2, YWHAB, YWHAZ, ZDHHC17, ZMYM6

Column: mmc1.xlsx-Supplementary_Table_6-Unnamed_1
Caption: Multimedia component 1
Genes (49): AIMP1, AIMP2, ALB, ARG1, ARG2, ARID4B, BAX, BCAT1, BCAT2, BCKDHA, BCKDHB, CA2, CAT, CSN1S1, DAP, DARS1, DDC, DECR1, EEF1E1, EPRS1, F2, FGD1, GCG, GLUL, HACL2, HOGA1, IARS1, IL6, KARS1, KNG1, LARS1, MPO, NOS2, NOS3, OAT, ODC1, RARS1, SLC16A10, SLC22A4, SLC38A2, SLC3A1, SLC43A1, SLC43A2, SLC6A15, SLC7A2, SLC7A5, SLC7A8, SLC7A9, SRM
